Gene lists read by software from the paper's tables and supplementary files (Rummagene). Names were converted to human gene symbols, whatever the organism studied; row order is not kept.

Genes (7): CCL5, CSF1, CXCL10, GAPDH, IL10, IL4, IL6
Column: BPA-34-e13245-s001.docx-0-Gene

Paper: PMC11328350
